Paper: PMC5744427
Gene lists read by software from the paper's tables and supplementary files (Rummagene). Names were converted to human gene symbols, whatever the organism studied; row order is not kept.

Column: CCADD-13-319.nxml--Unnamed_0
Caption: **2**  Pharmacophore features of the training set and common pharmacophore feature of a selected pharmacophore modelF1F2F3F4F5F6F7F8F9F10F11
Genes (9): F11, F9, F2, F8, F10, F7, F3, ATP5PF, F5
